Source: Rummagene, which extracts columns of genes from supplementary tables. Genes are given as human symbols even where the study used another organism, and not in the table's order.

Genes (14): AHNAK, BRIP1, CERS2, DNAI4, EFCAB3, KYAT3, MAP3K20, MMP14, NECTIN2, PNP, SMIM14, SPA17, STXBP4, TAGLN2
Column: bjc2011462a.nxml--Unnamed_1
Caption: data, a total of 14 genes were downregulated by both miR-1 and miR-133a transfections (**Table 2**)  Downregulated genes in miR-1 and miR-133a transfectantsSymbolTAGLN2ZAKWDR78BRIP1PVRL2C4orf34PNPLASS2AHNAKMMP14SPA17STXBP4CCBL2EFCAB3

Genes (178): ACOX2, ADAR, AHNAK, ANKIB1, ANP32B, ANP32E, ANXA2, AP1S1, AP1S3, ARF3, ARF4, ARHGEF18, ATG4C, BCAT1, BRIP1, C1orf56, CACNG7, CAP1, CAPS2, CARMIL1, CCSAP, CCSER2, CDC42SE1, CDC50A, CERS2, CFAP20DC, CFH, CHML, CHSY1, COBLL1, COL12A1, CPE, CTSC, CXCR4, CYP2U1, DCLRE1B, DIPK1A, DLC1, DNAAF3, DNAI4, EBPL, EDN1, EFCAB3, EFR3A, EGFR, EML4, FAAH2, FAIM, FAM107B, FAM91A1, FANCI, FKBP10, FNIP2, FRMD4A, GALNT10, GJA1, GMFB, GNPDA2, GNPTAB, GOLGA7, GPD2, GRAMD1C, H3-3B, HACD3, HMGN1, HNRNPA3, HOXB2, HPS4, HSPD1, IGFBP3, IL11, IL1RAP, IRS1, ITGB3BP, KDSR, KLHL42, KNL1, KYAT3, LAMC2, LASP1, LIPH, LRR1, LRRC8B, MAP3K1, MAP3K20, MEA1, MET, METTL21A, MICU3, MMD, MMP14, MND1, MTBP, MTX1, NAP1L1, NAV3, NECTIN2, NELFCD, NETO2, NR2E3, NRP1, NUP50, NXT2, OARD1, OSTF1, PABPC1, PABPC3, PDCD4, PGLS, PGM2, PHF21A, PIR, PKD2, PLEKHG2, PNP, POGK, POLR3G, PPIA, PPIAL4A, PPIB, PSORS1C1, PTMA, PTPRK, QSOX1, RBBP8, RBBP9, RBM47, RCC2, RDM1, RFLNB, RNF138, RNF141, RNF38, ROR1, RSPH1, SAYSD1, SBSN, SDC4, SERP1, SH3YL1, SHPK, SIPA1L3, SLC16A6, SLC35A5, SLC44A1, SLC8A1, SMARCB1, SMIM14, SOWAHC, SPA17, SPRING1, SRSF9, SSR1, STX6, STXBP4, TAF1B, TAGLN2, TDP1, TFPI, TLCD3A, TMCC1, TMEM237, TMEM254, TMSB4X, TNKS2, TPM3, TSPAN4, TUBE1, TWF1, TXN, UNC119B, VSTM2A, WNT10A, XPO6, YWHAQ, ZBED3, ZC3H6, ZNF592
Column: bjc2011462x4.doc-0-Gene_symbol
Caption: Click here for additional data file

Genes (137): AHNAK, AK2, ANKRD52, AOC2, ARL6IP1, ARPC1A, ARPC5, ARPP19, ATP5MG, ATP5MGL, BBOF1, BBS1, BCKDHB, BEND6, BFSP1, BMP2K, BNIP3L, BRIP1, C11orf58, C11orf65, C4orf46, CAV1, CBX5, CCDC15, CCDC7, CELF3, CERS2, CETN3, CFAP144, CKAP4, CLTA, CNN2, COQ7, CPD, CREBL2, CTNND1, CTSV, CUL4B, DNAI4, DYNC1LI2, DYNLT2B, EARS2, EFCAB3, FAM117A, FAM209A, FAM3C, FBXO43, FKBP7, FTL, GLS, GM2A, GPALPP1, GPX8, GSTP1, HAUS2, HNRNPA0, IQCK, IQCN, KYAT3, LAMP2, LHFPL6, LIN52, LRRC49, LRRC70, LRRFIP1, LZTFL1, MAP3K2, MAP3K20, MBTPS1, MDC1, MFSD6, MIP, MMP14, MSN, MXRA7, MYDGF, MYH9, MYO19, NDRG1, NECTIN2, NME4, OPN3, PERP, PI4K2B, PLEKHA3, PLOD2, PNP, PRELID1, PSD3, PTPMT1, PTPN9, RAVER1, REC8, RFC3, RFT1, RNASEH2C, RNF112, RPS23, S1PR4, SACM1L, SCARA5, SCOC, SEC61B, SENP1, SIAE, SMIM14, SOX4, SPA17, SPAG5, SPTSSA, SQLE, SRD5A1, STIMATE, STXBP4, SUMF1, TAGLN2, TMEM158, TMEM45A, TMOD3, TMTC2, TOP2A, TPM1, TPM4, TRIM4, TRIQK, TTLL3, TTYH3, TUBB, UBA2, UBQLN1, VEGFC, VKORC1, ZBED8, ZC3H14, ZDHHC3, ZGRF1, ZNF395
Column: bjc2011462x5.doc-0-Gene_symbol
Caption: Click here for additional data file

Paper: PMC3261671
